Paper: PMC8222321
Source: Rummagene, which extracts columns of genes from supplementary tables. Genes are given as human symbols even where the study used another organism, and not in the table's order.

Column: 41598_2021_89451_MOESM1_ESM.docx-0-Supplemental_Table_1_Top_20_upregulated_and_downregulated_genes_in_mouse_and_human_HCM_compared_to_respective_controls_4
Caption: An extended description of methods is provided in **Supplemental materials**  Supplementary Information
Genes (15): ACE2, APOA1, CA3, CENPA, CLIC6, FRZB, HSPA2, IRX6, PIK3IP1, PROS1, RASL11B, SCN2B, SFRP1, SMOC2, TPM3

Column: 41598_2021_89451_MOESM1_ESM.docx-0-Supplemental_Table_1_Top_20_upregulated_and_downregulated_genes_in_mouse_and_human_HCM_compared_to_respective_controls_5
Caption: An extended description of methods is provided in **Supplemental materials**  Supplementary Information
Genes (20): CD163, CEBPD, CSRNP1, FCN3, FKBP5, LYVE1, MT1M, MT1X, MT2A, MYH6, PDK4, RASD1, S100A8, S100A9, SERPINA3, SERPINE1, TUBA3C, TUBA3D, TUBA3E, ZFP36

Column: 41598_2021_89451_MOESM1_ESM.docx-5-ROS_generation
Caption: An extended description of methods is provided in **Supplemental materials**  Supplementary Information
Genes (32): AATF, ABCG2, ACP5, ADA, AGT, ARG2, CLEC7A, CTSS, CYBA, CYBB, DMD, EDN1, FPR2, FYN, GNAI2, GNAI3, GSTP1, HIF1A, ITGAM, ITGB2, MAOB, MOCOS, NCF1, NLRP3, NOS3, PRKCD, RIPK3, SOD1, SOD2, STAT3, SYK, TYROBP

Column: 41598_2021_89451_MOESM1_ESM.docx-5-ROS_scavenging
Caption: An extended description of methods is provided in **Supplemental materials**  Supplementary Information
Genes (43): ALOX5AP, APOE, APOM, APP, CAT, CCS, CD36, CDKN1B, CYGB, GLRX, GPX1, GPX3, GSTK1, HBZ, HP, LTC4S, MGST1, MGST2, MGST3, MSRB2, MT3, NQO1, NXN, PARK7, PRDX1, PRDX3, PRDX4, PRDX6, PTGDS, PTGS1, PTGS2, PXDN, PXDNL, RGN, S100A9, SMOX, SNCA, SRXN1, TP53INP1, TPO, TXN, TXNRD1, UBIAD1

Column: 41598_2021_89451_MOESM1_ESM.docx-6-Gene
Caption: An extended description of methods is provided in **Supplemental materials**  Supplementary Information
Genes (42): AGT, ATP2A2, CAV3, CTDP1, EDN1, ERRFI1, EZH2, FOXO1, G6PD, GATA4, GATA5, GATA6, GSK3A, HAMP, HAND2, HDAC2, HDAC4, HEY2, HTR2B, KLF15, LEP, LMCD1, LMNA, MEF2C, MYH6, NOTCH1, NPPA, P2RX4, PAK1, PDE5A, PDLIM5, PPARA, RGS2, RGS4, ROCK1, RYR2, SLC9A1, SORBS2, TCAP, TIAM1, TNFRSF1A, TNFRSF1B

Column: 41598_2021_89451_MOESM1_ESM.docx-7-Gene
Caption: An extended description of methods is provided in **Supplemental materials**  Supplementary Information
Genes (73): ACVRL1, AMHR2, APOA1, APPL1, APPL2, ARHGEF18, ARRB2, BCL9, BCL9L, CAV1, CAV3, CD109, CDKN1C, CITED2, CREB1, DAB2, DAND5, DKK3, EMILIN1, ENG, EP300, FERMT2, FMOD, FURIN, GDF15, GDF9, GIPC1, HIPK2, HSPA5, HTRA1, HTRA3, ID1, ING2, ITGA3, JUN, LEFTY2, LRG1, LRRC32, LTBP3, MAP3K7, MSTN, MTMR4, MYOCD, PBLD, PMEPA1, PML, PPM1A, RASL11B, RNF111, SDCBP, SIRT1, SMAD5, SMAD7, SMAD9, SOX11, TGFB1I1, TGFB2, TGFBR2, TGFBR3, THBS1, TP53, TRIM33, UBB, UBC, USP15, USP9X, VASN, ZEB1, ZMIZ1, ZMIZ2, ZNF451, ZNF703, ZYX
